Paper: PMC10216727
Source: Rummagene, which extracts columns of genes from supplementary tables. Genes are given as human symbols even where the study used another organism, and not in the table's order.

Column: biomolecules-13-00857.nxml--Transcription_Factor
Caption: by the activation of lung inflammation and expression of EMT-related genes (Figure 2 and **Table 2**)  FOXM1 target gene and biological functionCcl2Cxcl5IL-1βSnailACTA2CCND1CCNB1PLK1SurvivinIL-6IL-11TNF-aZEB1VEGFCTGFZO-1MMP2MMP9CENP-A
Genes (23): CCND1, CDK1, PLK1, CDC20, CTCF, UBE2C, HSF1, SPDEF, FZR1, CDC25B, TP53, STAT3, CENPF, AURKB, SATB2, CCNB1, FOXM1, CENPE, CCNB2, MYC, CCNG2, KNSTRN, TACO1

Column: biomolecules-13-00857.nxml--Target_Gene
Genes (14): TNF, VEGFA, TJP1, PLK1, CCND1, ZEB1, ACTA2, CCN2, MMP2, CENPA, MMP9, IL11, CCNB1, IL6
